Gene lists read by software from the paper's tables and supplementary files (Rummagene). Names were converted to human gene symbols, whatever the organism studied; row order is not kept.

Genes (12): AGPAT2, AGPAT3, AGPAT4, AGPAT5, LCLAT1, LPCAT1, LPCAT2, LPCAT3, LPCAT4, LPGAT1, MBOAT1, MBOAT2
Column: main.nxml--Family
Caption: first instances of the new names. Enzymatic characteristics for the LPLATs are summarized in **Table 4**  Characteristics of LPLATsHumanAGPATLPLAT2LPLAT3LPLAT4LPLAT5LPLAT6LPLAT7LPLAT8LPLAT9LPLAT9bLPLAT10MBOATLPLAT12LPLAT13LPLAT14

Genes (12): AGPAT1, AGPAT2, AGPAT3, AGPAT4, AGPAT5, GPAT2, GPAT3, GPAT4, LCLAT1, LPCAT1, LPCAT2, LPGAT1
Column: main.nxml--Organism

Paper: PMC8753187
